Paper: PMC10339206
Gene lists read by software from the paper's tables and supplementary files (Rummagene). Names were converted to human gene symbols, whatever the organism studied; row order is not kept.

Column: mmc2.xlsx-Hoja1-GENE
Caption: this, the RMI2 gene reached suggestive statistical significance (p_SNPwise_mean value = 7.52 × 10−6) (**Table S2**)  Table S2. Top 200 genes associated with LTNP-C according to MAGMA gene-wise statistics, related to Table 4CHR. Chromosome; BP; Base pair position according to UCSC genome browser (NCBI37/hg19) and dbSNP build 142; NSNPS; Number of SNPs in the gene region; NPARAM. Number of SNPs used in the analysis. Gene names are shown in italics
Genes (190): ADAM9, ADAMTS10, ADRA2B, AHCY, AIMP1, ALG1, ANKRD36C, ARHGAP31, ASTL, ATM, ATP6V0A4, B4GALT4, BDKRB2, BFSP1, BMF, BTG1, BUB1B, C11orf65, CALHM4, CALHM5, CALHM6, CCDC116, CCDC14, CCM2, CHORDC1, CLEC14A, CNTNAP4, COL24A1, COL9A2, CPO, CRNN, CUL9, CYP4A11, CYP4B1, CYP4X1, CYP7B1, CYTL1, DAD1, DBN1, DNAI4, DNPH1, DSTN, DUSP2, EDEM2, EEF1E1, EEF2KMT, EGF, EIF4E1B, ELF5, FBXO4, FBXO7, FLYWCH1, FLYWCH2, GAL, GIMD1, GTF2I, HCN1, HIVEP1, HSDL1, HTRA4, IL1R1, IMPACT, IRAK3, KCNG2, KDM5B, KEL, KLK2, KLK3, KNCN, KREMEN2, LDLRAP1, LRRC57, MBNL1, MED10, MFAP2, MGMT, MIER1, MKNK1, MLLT1, MMP20, MNDA, MOB3C, MYO1G, NAALAD2, NACAD, NADSYN1, NCMAP, NDUFB9, NEFL, NEFM, NHLRC3, NKIRAS1, NOL4L, NOS1, NPAT, NPY5R, NR1D2, OLR1, OR1F1, OR6V1, OR9A2, PAK6, PAQR4, PCDH7, PCF11, PDGFRB, PDLIM7, PHYH, PIP, PKMYT1, PLXNA2, PLXNA4, PODXL, PPIL2, PRM1, PRM2, PRM3, PROCR, PROSER1, PRR7, PTK7, PYHIN1, RC3H1, RCAN3, RGS8, RIMOC1, RLIG1, RMI2, RPL15, SACK1G, SDF2L1, SEMA3C, SEPHS1, SERPINC1, SH3BP5L, SLC15A1, SLC24A4, SLC25A15, SLC35D1, SLC5A10, SLC67A2, SMAP2, SNAP23, SNX7, SOCS1, SOFU1, SORBS1, SORBS2, SP9, SRF, STOML3, TAS2R39, TAS2R40, TBC1D28, TBC1D30, TBCK, TCL1B, TECRL, TESK2, TM2D2, TMEM139, TMEM182, TMEM213, TNP2, TRAPPC3L, TRHDE, TRPC4AP, TSGA10IP, TTBK1, UAP1, UBE2E1, UBTFL1, UHMK1, WDR27, YDJC, YPEL1, ZBTB37, ZC3H11D, ZMPSTE24, ZNF106, ZNF121, ZNF200, ZNF205, ZNF213, ZNF426, ZNF516, ZNF560, ZNF561, ZNF672, ZNF692

Column: mmc1.pdf-3-Gene
Caption: Principal component (PC) analysis performed among each dataset did not reveal population admixture (**Figures S1**)  Document S1. Figures S1–S4 and Tables S1 and S3
Genes (6): ARHGAP44, MICA, NOTCH4, POLR1H, PSORS1C1, RNF39
